Paper: PMC13687432
Source: Rummagene, which extracts columns of genes from supplementary tables. Genes are given as human symbols even where the study used another organism, and not in the table's order.

Column: SupplementaryFile1.docx-0-Gene
Genes (42): MACF1, AAGAB, IMPDH1, CYP4B1, ANKAR, CC2D2A, ADAMTSL1, SYNC, MAS1, CDH17, AZIN2, PTPRB, DRC7, TMEM202, EAPP, SLC20A1, GEM, MYH7B, DHX33, PLIN4, CLCA2, CDK15, CSMD3, HAL, TRAPPC4, MFHAS1, PHLPP2, STIL, WDHD1, SALL2, CCDC170, PLD1, HOXA4, F13A1, CALD1, ZNF691, CNOT12, CMTM7, GRIK4, WDR27, GPX7, TRPV1

Column: SupplementaryFile1.docx-3-Gene; SupplementaryFile1.docx-4-Gene
Genes (31): SYNC, CDH17, GRIK4, MAS1, HAL, GEM, CDK15, PTPRB, CC2D2A, TRAPPC4, ADAMTSL1, IMPDH1, MYH7B, HOXA4, ANKAR, AZIN2, CCDC170, CMTM7, EAPP, DRC7, CYP4B1, GPX7, TMEM202, WDHD1, MACF1, AAGAB, CSMD3, PHLPP2, MFHAS1, PLIN4, CNOT12
